Paper: PMC5100579
Gene lists read by software from the paper's tables and supplementary files (Rummagene). Names were converted to human gene symbols, whatever the organism studied; row order is not kept.

Column: gkw623.nxml--Gene
Caption: for all three isoforms. Most of the top upregulated genes for all the studied Oct-**1**  Fold change of DEGs related to the cell cycle progressionUp-regulatedASPMAURKAAURKBBIRC5BUB1BUB3CDC20CDC25ACDC25BCDCA3CDCA5CDCA8CENPACENPECENPFCEP55CCNB1CCNB2CCNFCHEK1DLGAP5ESPL1FOXM1HJURPKIF11KIF20BKIFC1LIG1MCM2MCM3MYCNCAPGPBKPOLEPA2G4PSRC1RAD54LRANBP1SGOL2SPC24TRIP13TACC3TPX2UBE2CUHRF1ZWINTDown-regulatedCDKN1AGAS7TP53INP1
Genes (49): ASPM, AURKA, AURKB, BIRC5, BUB1, BUB3, CCNB1, CCNB2, CCNF, CDC20, CDC25A, CDC25B, CDCA3, CDCA5, CDCA8, CDKN1A, CENPA, CENPE, CENPF, CEP55, CHEK1, DLGAP5, ESPL1, FOXM1, GAS7, HJURP, KIF11, KIF20B, KIFC1, LIG1, MCM2, MCM3, MYC, NCAPG, PA2G4, PBK, POLE, PSRC1, RAD54L, RANBP1, SGO2, SPC24, TACC3, TP53INP1, TPX2, TRIP13, UBE2C, UHRF1, ZWINT

Column: supp_gkw623_nar-03060-x-2015-File012.xls-Data-Unnamed_0
Caption: SUPPLEMENTARY DATA
Genes (404): AARS1, ABCA1, ABCB9, ABCG1, ABLIM1, ACAP1, ACIN1, ACKR3, ACOT7, ACSL3, ACTA2, ACTB, ACTG1, ADAP1, ADD3, AKR1B1, ALDOC, AP1S1, AP3B1, ARHGAP44, ARHGDIA, ASAP1, ASF1B, ASNS, ASPM, ASS1, ASXL2, ATF5, ATP5F1E, ATP5ME, ATP6V0A1, AURKA, AURKB, B2M, BANF1, BCL6, BHLHE40, BIK, BIRC3, BIRC5, BNIP3, BST2, BUB1, BUB3, BZW2, CAMK2N1, CARS1, CASP1, CBLN3, CCDC106, CCDC34, CCDC85A, CCL3, CCL3L1, CCL3L3, CCL4L1, CCL4L2, CCNB1, CCNB1IP1, CCNB2, CCNF, CCR7, CD24, CD27, CD48, CD52, CD53, CD69, CD70, CD83, CDC20, CDC25A, CDC25B, CDCA3, CDCA5, CDCA8, CDKN1A, CENPA, CENPE, CENPF, CENPV, CEP55, CHEK1, CHI3L2, CHPT1, CLIC4, COMMD6, COPB1, COX7A2L, CR2, CREB3L2, CREG1, CSRNP1, CST3, CTCFL, CTSH, CXCR4, CXXC5, DBNDD1, DCTPP1, DDX10, DENND6B, DIAPH1, DIMT1, DLGAP5, DNAJB6, DNAJC9, DNASE2, DUSP22, DUSP5, DUT, DYNLRB1, EBNA1BP2, ECT2, EDEM1, EEF1A2, EEF1B2, EGR1, EIF1B, EIF2AK2, EIF3B, ENSA, ERP29, ESPL1, FABP5, FAM111A, FAM53B, FCER1G, FCER2, FCRL3, FCRL5, FGD2, FGR, FNBP1, FNDC3A, FOXM1, FOXN4, FSCN1, FYN, GAR1, GAS7, GBP2, GINS2, GLG1, GNL3L, GOT1, GPI, GRN, GSTA4, GSTP1, GTF3C6, H1-0, H2BC21, H2BC5, HACL1, HAUS7, HCST, HDGF, HERPUD1, HFE, HJURP, HLA-A, HLA-B, HLA-DQA1, HLA-DRB4, HLA-E, HLA-F, HLA-G, HMGB1, HMGB2, HMGCS1, HMGN2, HMMR, HNRNPM, HPRT1, HSD17B12, HSPA1B, HSPA6, ICAM3, IFI27L2, IFI6, IFITM1, IFNAR2, IGLL1, IKZF1, IL10RB, IL21R, IL7R, INHBE, INSIG1, IRF1, IRF7, IRF9, ISG15, ISG20, ITGB2, ITGB7, ITM2B, JSRP1, KHSRP, KIF11, KIF20A, KIF20B, KIF4A, KIFC1, KLF6, KRTCAP2, LAGE3, LAPTM5, LAT2, LAX1, LIG1, LMNB2, LMO2, LMTK3, LPP, LSM4, LTA, LTB, LUC7L, LY96, LYN, MACROH2A1, MAGOH, MAP1LC3B, MARCKS, MCL1, MCM10, MCM2, MCM3, MCM5, MCUB, MELK, METTL1, MRPL11, MSMO1, MSRB2, MTHFD2, MX1, MXD4, MYC, MYLIP, MYO1G, NBPF10, NBPF20, NBPF8, NCAPG, NCF1, NDUFA3, NFE2L1, NFKBIA, NIFK, NME1, NOP14, NOP56, NPPA, NUCKS1, NUDT1, NUP85, ODC1, OPTN, P2RX1, PA2G4, PAM, PBK, PCK2, PCLAF, PDCD4, PEG10, PFKFB4, PHF19, PHIP, PIK3CG, PIK3IP1, PIM2, PLAAT4, PLAC8, PLEK, POLD1, POLE, POLQ, PPIH, PPP1R15A, PPP1R18, PRDX5, PRMT5, PRNP, PRPF8, PSAP, PSAT1, PSRC1, QPRT, RAB11FIP1, RAD54L, RANBP1, RANGAP1, RASGRP3, RFC3, RGS13, RGS16, RHOQ, RIMS3, RMI1, RNASET2, RNF181, RPL15, RPL17, RPL36, RPS18, RRAGD, RTN3, RUMY4, S100A11, SAFB2, SCD, SCRN1, SEMA4A, SGO2, SH3KBP1, SIGLEC10, SIVA1, SLC16A3, SLC25A4, SLC2A3, SLC2A5, SLC38A1, SLC7A5, SLC7A7, SMARCA1, SMPDL3A, SNRPA, SNRPF, SNURF, SPC24, SPINT2, SRGN, SRL, STAP1, STAT1, STAT2, STAT4, STC2, STIL, STYXL1, SUSD3, SYNCRIP, TACC3, TAF15, TAX1BP1, TCEA1, TCF4, TESC, THOC2, THRSP, TK1, TMA7, TMEM107, TMEM154, TNFRSF14, TNFRSF1B, TNPO1, TOMM7, TOP2A, TP53INP1, TP63, TPP1, TPX2, TRIB3, TRIM28, TRIP13, TRMT5, TROAP, TRPM4, TSC22D3, TSPAN8, TSPO, TTLL12, TUBA3D, TUBB4B, TYMS, TYSND1, UBASH3B, UBE2C, UBE2H, UGP2, UHRF1, UNG, UPF2, USP1, USP5, WARS1, WDR12, WDR4, WDR74, WDR77, WSB1, XBP1, YIPF1, ZFP36, ZMYM6, ZNF275, ZNF281, ZRANB2, ZWINT
